Paper: PMC11187094 (part 7 of 8)
Gene lists read by software from the paper's tables and supplementary files (Rummagene). Names were converted to human gene symbols, whatever the organism studied; row order is not kept.

Column: Table_3.xlsx-CM_CAFs-gene
Genes (900): A2M, ABCA6, ABCC9, ABI3BP, ABTB1, ACKR4, ACTA2, ACTB, ACTC1, ACTG2, ACTN1, ACTN4, ACTR3, ACVRL1, ADAMTS1, ADAMTS2, ADAMTS4, ADAMTS9, ADAP2, ADD3, ADGRE2, ADGRF5, ADIRF, ADM, ADRA2A, AEBP1, ALDH1B1, ANGPT2, ANGPTL2, ANKH, ANKRD29, ANKRD35, ANO1, ANPEP, ANTXR1, ANXA5, ANXA6, AOC3, AOPEP, APCDD1, APOD, APOLD1, APP, AQP1, ARAP1, ARHGAP1, ARHGAP10, ARHGAP21, ARHGAP29, ARHGAP42, ARHGDIB, ARHGEF17, ARHGEF7, ARID5A, ARL4C, ARL6IP5, ARPC1A, ARPC2, ARPC5, ARRDC3, ASPH, ATF3, ATP1B3, ATP5F1A, ATP5F1B, ATP5F1C, ATP5ME, ATP5MK, AVPR1A, AXL, B2M, B3GNT2, B4GALT1, BAG2, BASP1, BCAM, BCL7B, BICC1, BMP4, BOC, BPGM, BRI3, BTG1, C11orf96, C1QTNF1, C1QTNF6, C1R, C1RL, C1S, C1orf54, C3, C3orf70, CABP1, CACHD1, CACNA2D3, CALD1, CALM1, CALM2, CAMTA1, CAP1, CAP2, CAPZA2, CASQ2, CAV1, CAV2, CAVIN1, CAVIN2, CAVIN3, CCDC102B, CCDC107, CCDC3, CCDC80, CCL19, CCL4, CCL8, CCN2, CCN4, CCN5, CCT3, CCT5, CD109, CD151, CD2, CD302, CD3D, CD4, CD47, CD48, CD52, CD53, CD59, CD63, CD7, CD81, CD99, CDC42EP5, CDH11, CDH6, CDKN1A, CEBPB, CELF2, CERCAM, CFD, CFH, CFL1, CFL2, CH25H, CHCHD10, CHURC1, CISD1, CITED2, CLEC11A, CLEC2B, CLIC1, CLMN, CLMP, CLSTN3, CNN1, CNN3, CNTN1, COBLL1, COL10A1, COL12A1, COL14A1, COL15A1, COL16A1, COL18A1, COL1A1, COL1A2, COL23A1, COL27A1, COL3A1, COL4A1, COL4A2, COL4A4, COL5A1, COL5A2, COL5A3, COL6A1, COL6A2, COL6A3, COL6A5, COL6A6, COL7A1, COL8A2, COLEC12, COMMD7, COPA, COPZ2, CORO1A, COX14, COX17, COX4I2, COX5B, COX6A1, COX7A2, COX7B, COX7C, COXFA4, COXFA4L2, CP, CPE, CPM, CPXM1, CPXM2, CRABP2, CREB3L1, CRIM1, CRIP1, CRIP2, CRISPLD2, CRYAB, CSGALNACT1, CSGALNACT2, CSPG4, CSRP1, CSRP2, CST3, CSTB, CTHRC1, CTSB, CTSC, CTSD, CTSH, CTSK, CTSL, CTSS, CTSW, CXCL1, CXCL12, CXCL14, CXCR4, CXXC5, CYB5A, CYB5R3, CYBRD1, CYCS, CYFIP2, CYP1B1, CYP26B1, CYP27A1, CYP7B1, DAB2, DCN, DEPP1, DERL3, DES, DIO2, DKK3, DLC1, DMD, DMPK, DNAJB4, DNM1, DPP7, DPT, DPYSL3, DST, DSTN, DYNLT3, EBF1, ECM1, EDIL3, EDNRA, EFEMP1, EFEMP2, EFHD1, EGFL6, EGFLAM, EGFR, EHD2, EIF2AK4, ELN, EMID1, EMILIN1, EMP1, EMP3, ENPEP, ENPP1, EPAS1, EPB41L1, EPS8, ERAP2, ESAM, ESD, ETS1, EVA1B, F10, F13A1, F2R, F2RL2, F3, FABP5, FADS3, FAM162B, FAM20A, FAM20C, FAM241A, FAM3C, FAP, FAT1, FBLIM1, FBLN1, FBLN2, FBLN5, FBN1, FBXO32, FCGRT, FERMT2, FGFR1, FGL2, FHL3, FHL5, FILIP1, FILIP1L, FKBP10, FKBP11, FKBP9, FLNA, FLRT2, FMO1, FMO3, FMOD, FOS, FOXF2, FOXS1, FRMD4A, FRMD6, FRZB, FSCN1, FST, FSTL1, FSTL3, FTH1, FTL, FXYD1, FYN, FZD1, GADD45GIP1, GAMT, GAPDH, GAS1, GAS6, GAS7, GBP2, GGT5, GHITM, GJA1, GJA4, GJC1, GLI3, GLT8D2, GLUL, GOLM1, GPNMB, GPR4, GPRC5C, GPX3, GPX4, GREM1, GRK5, GSN, GUCY1A1, GUCY1A2, GUCY1B1, H2AJ, H2AZ1, H6PD, HACD1, HCFC1R1, HCST, HDLBP, HES4, HEXB, HEY2, HEYL, HIGD1A, HIGD1B, HIP1, HLA-C, HMCN1, HOPX, HPGD, HS3ST6, HSP90B1, HSPA2, HSPA8, HSPB1, HSPB2, HSPB6, HSPB8, HSPG2, HTRA1, HTRA3, ICAM1, ID1, ID2, ID3, ID4, IFI16, IFI27, IFIT3, IFITM2, IFITM3, IFNGR2, IGFBP2, IGFBP3, IGFBP5, IGFBP7, IL11RA, IL17B, IL1R1, IL34, IL6ST, ILK, INHBA, INPP4B, INSIG1, IRAG1, ISG15, ISLR, ISYNA1, ITGA1, ITGA3, ITGA7, ITGA8, ITGB5, ITGBL1, ITIH3, ITM2C, JAG1, JCAD, JUN, KCNE4, KCNJ8, KCNMB1, KDELR1, KDELR3, KHDRBS3, KIAA0040, KIAA0930, KIAA1217, KLF4, KLF6, KLHDC8B, KLHL23, KREMEN1, KRT18, LAMA2, LAMA5, LAMB1, LAMP2, LAMP5, LAPTM5, LASP1, LBH, LDB3, LDHB, LFNG, LGALS3, LGALSL, LGI4, LGMN, LHFPL6, LIMS1, LINGO1, LMAN1, LMCD1, LMOD1, LOX, LOXL1, LOXL2, LOXL4, LPAR1, LPP, LRP1, LRRC15, LRRFIP1, LTB, LTBP1, LTBP2, LUM, LY6E, LZTS1, MAFB, MAGED2, MAN1A1, MAN1C1, MAP1B, MAP2K1, MAP3K20, MAP3K7CL, MAP4K4, MAP7D3, MAPRE1, MAPRE2, MARCKS, MASP1, MCAM, MDFIC, MDK, MEF2C, MEGF6, METRNL, MFAP2, MFAP4, MFGE8, MGLL, MGP, MICAL1, MLPH, MME, MMP1, MMP11, MMP14, MMP16, MMP19, MMP2, MOCS1, MOXD1, MPRIP, MPZL1, MRC2, MRGPRF, MRPS6, MRTFB, MSRB3, MTHFD2, MXD4, MXRA5, MXRA8, MYADM, MYC, MYH11, MYH9, MYL12A, MYL6, MYL9, MYLK, MYO1D, NBL1, NCKAP5, NCOA7, NCOR2, NDRG1, NDRG2, NDUFAB1, NDUFB1, NDUFB7, NDUFB9, NDUFS6, NEGR1, NES, NET1, NEURL1B, NEXN, NFATC4, NFIB, NFIX, NICOL1, NKD1, NKD2, NLGN2, NMU, NNMT, NOTCH3, NPC2, NR2F2, NR4A1, NREP, NRN1, NT5E, NTM, NTN4, NTRK2, NUDT4, OAZ2, OLFM2, OLFML2A, OLFML3, OMD, OR51E1, OSBPL8, OSTC, P3H1, P4HA2, P4HB, PAG1, PAM, PARM1, PAWR, PCOLCE, PDE3A, PDE4DIP, PDE5A, PDGFA, PDGFD, PDGFRA, PDGFRB, PDK4, PDLIM1, PDLIM3, PDLIM4, PDLIM5, PDLIM7, PDPN, PEAK1, PELO, PFKFB3, PFN1, PGF, PHLDA1, PHLDA2, PHLDB2, PID1, PIK3R1, PLA2R1, PLAC9, PLAGL1, PLD3, PLEKHA5, PLEKHG3, PLEKHH2, PLN, PLP2, PLPP3, PLS3, PLXDC2, PLXNA1, PLXNA2, PMEPA1, PMP22, PNRC1, PODN, POMP, POPDC2, POSTN, PPA2, PPDPF, PPIB, PPIC, PPP1CC, PPP1R12A, PPP1R12B, PPP1R14A, PPP1R1A, PRNP, PRR5, PRRC2C, PRRX1, PRRX2, PRSS12, PRSS23, PSAP, PSMA7, PTGDS, PTGES, PTGFR, PTGFRN, PTGIR, PTK2, PTK7, PTMA, PTN, PTP4A3, PTPN13, PTPRC, RABGAP1, RAC2, RAD23A, RAI14, RAMP1, RAN, RAP1B, RAP2A, RARRES2, RASGRP2, RASL11A, RASL12, RASSF3, RBP5, RBPMS, RBPMS2, RCN3, RCSD1, RERG, REV3L, RFLNB, RGS16, RGS3, RGS5, RHOA, RHOB, RHOBTB3, RHOC, RIN2, RIPOR3, RNF152, ROBO1, ROBO2, ROCK1, RORA, RPL28, RPL3, RPL34, RPL39, RPL7, RPN1, RPS17, RPS25, RPS27, RRAD, RRBP1, RSU1, RUNX1, RUNX1T1, S100A10, S100A13, S100A16, S100A4, S100A6, SBDS, SCPEP1, SDC1, SDC2, SDC3, SDK2, SEC31A, SELENOM, SELENOW, SEMA5A, SERPINB6, SERPINE2, SERPINF1, SERPING1, SERPINI1, SFRP2, SGCA, SGIP1, SH2D3C, SH3BGRL, SH3BGRL3, SH3BP5, SH3D19, SH3PXD2B, SHC1, SKP1, SLC16A3, SLC1A3, SLC25A3, SLC25A4, SLC25A5, SLC39A7, SLC39A8, SLC44A1, SLC5A3, SLC7A2, SLC8A1, SLIRP, SLIT3, SLMAP, SMIM12, SMOC2, SMTN, SNCG, SNED1, SNRK, SNX9, SOD2, SOD3, SORBS1, SORBS2, SORT1, SPARC, SPARCL1, SPATS2L, SPECC1, SPHK1, SPOCK1, SPON1, SPON2, SPRY1, SQSTM1, SRGN, SRPX, SRPX2, SSR3, SSR4, STARD13, STAT1, STAT2, STEAP1, STEAP2, STEAP4, STK17B, STK38L, STK4, STOM, SULF2, SURF4, SUSD2, SYNE2, SYNPO, SYNPO2, SYTL2, TAGLN, TAGLN2, TBC1D1, TBX2, TBX3, TCAF1, TCF12, TCF4, TCIM, TFPI, TGFB1I1, TGFBI, TGFBR1, TGFBR2, THBS2, THBS4, THY1, TIMP1, TIMP2, TIMP3, TINAGL1, TLN1, TMEM119, TMEM158, TMEM176A, TMEM176B, TMEM208, TMEM248, TMEM45A, TMEM47, TMEM74B, TMEM98, TMSB4X, TMT1A, TNC, TNFAIP6, TNFRSF21, TNFSF10, TNS1, TNXB, TOMM22, TP53I13, TPBG, TPD52L1, TPI1, TPM1, TPM2, TPM4, TPPP3, TPST1, TRPC6, TRPS1, TSHZ2, TSPAN9, TTC3, TTLL7, TUBA1A, TUBA1B, TUBB4B, TWIST1, TWIST2, TXN, TXNIP, TYMP, UACA, UBA2, UNC5B, UQCR11, UQCRB, UQCRC2, VASP, VAT1, VCAM1, VCAN, VCL, VDAC2, VEGFB, VGLL3, VPS29, VSIR, WBP1L, WDR1, WFDC1, WIPF1, WLS, WNT10A, WNT5A, WWTR1, YWHAH, YWHAQ, ZBTB20, ZCCHC24, ZFHX3, ZFP36L2, ZYX

Column: Table_3.xlsx-RCC_CAFs-gene
Genes (574): A2M, A4GALT, ACAN, ACAP1, ACTA2, ACTB, ACTN1, ACTN4, ADAMTS1, ADAMTS4, ADAP2, ADGRF5, ADIRF, AEBP1, AFAP1L2, AIG1, AKAP12, AKAP6, ANO6, ANXA1, AOC3, AOPEP, APBB1IP, APBB2, APLP2, APOE, APOLD1, APP, ARHGAP1, ARHGAP17, ARHGAP24, ARHGDIB, ARID5A, ARID5B, ARL4C, ARPC5, ASAP1, ATP1A2, ATP2A2, ATP2B4, ATP5F1B, ATP5F1E, B2M, BACH1, BAG2, BBLN, BCAM, BCAR1, BGN, BHLHE40, BTG1, C11orf96, C1R, C1S, C1orf198, C3orf70, CALCOCO2, CALD1, CALM2, CAP2, CASQ2, CAV1, CAV2, CAVIN1, CAVIN3, CBX6, CCDC3, CCDC50, CCL4, CCL5, CCN2, CCND3, CD151, CD2, CD247, CD27, CD37, CD3D, CD3E, CD3G, CD46, CD48, CD52, CD53, CD59, CD63, CD69, CD7, CD74, CD8A, CD99, CDC42EP3, CDC42SE2, CDC50A, CDH6, CDS2, CELF2, CFH, CFL2, CLEC11A, CLEC2B, CLIC1, CLIC4, CNN1, CNN3, CNNM2, COBLL1, COL12A1, COL14A1, COL15A1, COL18A1, COL1A1, COL1A2, COL3A1, COL4A1, COL4A2, COL5A1, COL5A2, COL6A1, COL6A2, COL8A1, COLEC11, CORO1A, COTL1, COX4I1, COX4I2, COXFA4L2, CPE, CRIM1, CRIP1, CRIP2, CRISPLD2, CRTC3, CSPG4, CSRP1, CSRP2, CST3, CST7, CTHRC1, CTNNA1, CTSK, CTSW, CXCR4, CYB5R3, CYBA, CYSTM1, CYTIP, DAPK3, DBNDD2, DCN, DCTN2, DDAH1, DGKG, DKK3, DLC1, DMD, DNAJB1, DOCK8, DST, DSTN, DUSP2, DYNLT3, EBF2, ECM1, EDIL3, EDNRA, EDNRB, EEF1B2, EEF1D, EFEMP1, EFEMP2, EFHD1, EHD2, EMB, EMD, EMP2, EMP3, ENAH, ENPEP, ENTPD1, EPAS1, EPB41L2, EPN2, EPS8, ESAM, ETS2, EVL, FAM241A, FARP1, FAT1, FAU, FERMT2, FHL5, FILIP1, FILIP1L, FLNA, FN1, FOS, FOXF1, FOXS1, FRMD4A, FRY, FRZB, FXYD5, FXYD6, FYB1, FZD7, GADD45B, GAS6, GGT5, GIMAP4, GJA4, GJC1, GNG12, GNG2, GOLIM4, GPRC5C, GPSM3, GPX3, GSN, GUCY1B1, GZMA, GZMK, HCLS1, HCST, HES4, HEY2, HEYL, HIGD1B, HINT1, HLA-A, HLA-B, HLA-C, HLA-DPA1, HLA-DPB1, HLA-DRA, HLA-DRB1, HLA-E, HNRNPA2B1, HNRNPR, HOXA9, HRC, HSPA6, HSPB1, HSPB8, HSPE1, HTRA1, ICAM3, ID1, ID3, ID4, IFITM1, IGFBP2, IGFBP5, IGFBP6, IGFBP7, IL2RG, IL32, IL7R, ILK, IQCJ-SCHIP1, IRAG1, ISYNA1, ITGA1, ITGA7, ITGAV, ITGB1, ITGB2, ITM2A, JAG1, JUNB, KANK2, KCNA5, KCNAB1, KCNE4, KIRREL1, KITLG, KLF9, KLHL23, LAMB2, LAMC1, LAPTM5, LASP1, LAT, LBH, LCK, LCP1, LCP2, LEPROT, LGALS1, LGI4, LIMD2, LMNA, LMOD1, LPP, LRP1, LRRC32, LRRFIP2, LSP1, LTB, LTBP1, LTBP4, LUM, LY6E, MACF1, MAGED2, MAP1B, MAP2, MAP3K7CL, MARK1, MBP, MCAM, MEF2C, MEST, MFGE8, MGP, MGST3, MICAL1, MICAL2, MMP11, MMP23B, MSRB3, MTMR2, MXRA8, MYADM, MYC, MYH11, MYH9, MYL6, MYL9, MYLK, MYO1C, MYO1E, MYOCD, MYOF, MYOM1, NBEAL1, NCOR2, NDN, NDUFS4, NES, NET1, NEURL1B, NEXN, NFASC, NID1, NKG7, NNMT, NOTCH3, NPTN, NPY1R, NR1D2, NR2F2, NR4A1, NRARP, NREP, NRIP2, NTN4, NTRK3, NUDT4, OAZ1, OLFML2A, OR51E1, OXNAD1, PABIR1, PALLD, PALM2AKAP2, PARM1, PARVA, PAWR, PCDH1, PCDH18, PCOLCE, PDE3A, PDE5A, PDGFA, PDGFRB, PDLIM1, PDLIM3, PDLIM5, PDLIM7, PHLDB2, PINK1, PJA2, PKD2, PKIG, PLAAT4, PLN, PLS3, PLXDC2, POSTN, PPDPF, PPIC, PPP1R12A, PPP1R12B, PPP1R14A, PRELP, PRF1, PRKAR1A, PRKG1, PROCR, PRR13, PRSS23, PSMB9, PSME1, PSME2, PTGIR, PTK2, PTPN11, PTPN22, PTPRC, PTPRCAP, PTPRG, PTPRK, RAB2A, RAB31, RAC2, RASD1, RASL12, RBMS3, RBPMS, RBPMS2, RCAN2, RCN3, RELL1, RGS1, RGS2, RGS5, RHOF, RNF213, ROCK1, ROCK2, RPL10, RPL11, RPL12, RPL13, RPL13A, RPL18A, RPL19, RPL21, RPL23A, RPL24, RPL26, RPL28, RPL29, RPL30, RPL31, RPL32, RPL34, RPL35A, RPL36, RPL36AL, RPL37, RPL37A, RPL38, RPL39, RPL41, RPL6, RPLP1, RPLP2, RPS12, RPS14, RPS15, RPS15A, RPS18, RPS19, RPS21, RPS23, RPS24, RPS25, RPS27, RPS27A, RPS28, RPS29, RPS3, RPS4X, RPS7, RPS8, RPSA, RRAGA, RTN4, S100A10, S100A6, SARAF, SBDS, SCG5, SDC2, SELPLG, SERPINE1, SERPINI1, SGCA, SH2D2A, SH3BGRL3, SLA, SLC12A4, SLC25A4, SLC38A11, SLIT3, SMOC2, SOCS1, SOCS3, SOD3, SORBS2, SORBS3, SORT1, SPARC, SPARCL1, SPOCK2, SRGN, STK17A, STK17B, STK38L, STOM, SULF1, SUN1, SYNE1, SYNM, SYPL1, SYT11, TAGLN, TCEAL4, TFPI, TGFB1I1, THBS1, THBS2, TIMP1, TIMP3, TINAGL1, TJP1, TLCD5, TLN1, TM9SF3, TMA7, TMEM38B, TMEM47, TMSB10, TMSB4X, TNC, TNFAIP3, TNFRSF12A, TNFRSF14, TNS1, TPM1, TPM2, TPM3, TPM4, TPT1, TRIP6, TSC22D3, TSEN54, TUBA1A, TUBB6, TUSC3, TWSG1, TXNIP, UBA2, UBA52, UBE2E2, UCP2, UTRN, VAMP3, VAPA, VASN, VASP, VCAN, VCL, VIM, WDR1, WFDC1, WIPF1, ZFHX3, ZFP36L1, ZFP36L2, ZYX

Column: Table_5.xlsx-HNSCC_Signature_Matrix-NAME
Genes (654): A2M, ACKR1, ACP5, ACSL4, ACTA2, ACTN1, ADAM15, ADAMDEC1, ADAMTS2, ADAMTS9, ADCYAP1, ADGRL4, ADIRF, AEBP1, AIF1, ALDH2, ALOX5AP, ANGPTL2, ANPEP, ANTXR1, ANXA1, ANXA2, ANXA5, APOBEC3G, APOC1, APOD, APOE, APP, AQP1, AREG, ARHGAP29, ARID3A, ARL4C, ASAH1, ASPN, BANK1, BASP1, BATF, BCAM, BCL2A1, BEX3, BGN, BID, BIRC3, BRI3, C11orf96, C12orf75, C1QA, C1QB, C1QC, C1QTNF1, C1R, C1S, C1orf162, C1orf54, C2, C3, C5AR1, CALCRL, CALD1, CALHM6, CALML3, CALML5, CALU, CAPG, CAV1, CAVIN1, CAVIN3, CCDC80, CCL17, CCL18, CCL19, CCL2, CCL20, CCL22, CCL3, CCL3L3, CCL4, CCL4L2, CCL5, CCN1, CCN2, CCN5, CCR7, CD14, CD151, CD163, CD19, CD2, CD24, CD247, CD27, CD34, CD37, CD3D, CD3E, CD3G, CD52, CD59, CD68, CD7, CD79A, CD81, CD83, CD86, CD8A, CD8B, CD9, CD93, CDH5, CDKN1A, CDKN2A, CEBPB, CEBPD, CERCAM, CFD, CFH, CHAF1A, CHN1, CHST12, CLDN4, CLDN5, CLDN7, CLEC10A, CLEC11A, CLEC14A, CLEC4E, CLEC7A, CLEC9A, CLIC2, CLU, CNN3, CNRIP1, COL12A1, COL14A1, COL15A1, COL18A1, COL1A1, COL1A2, COL3A1, COL4A1, COL4A2, COL5A1, COL5A2, COL6A1, COL6A2, COL6A3, COX4I2, COX7A1, COXFA4L2, COXFA4L3, CPA3, CPE, CPNE3, CPVL, CRABP2, CREG1, CRIP2, CRISPLD2, CRYAB, CSF1R, CSF2RA, CSRP1, CST3, CST7, CSTA, CSTB, CTHRC1, CTLA4, CTSB, CTSC, CTSD, CTSG, CTSH, CTSK, CTSL, CTSS, CTSW, CTSZ, CXCL1, CXCL12, CXCL13, CXCL14, CXCL16, CXCL2, CXCL3, CXCL5, CXCL8, CYB561A3, CYB5R3, CYBB, CYBRD1, CYGB, CYRIA, DAPP1, DCN, DERL3, DIO2, DIPK2B, DKK3, DNASE1L3, DPT, DSP, DSTN, DUSP5, DUSP6, EBI3, EFEMP1, EFEMP2, EFNA1, EGFL6, EGFL7, EGLN3, EGR1, EHD2, ELF3, EMILIN1, EMP1, EMP2, ENG, EPAS1, EPS8, EREG, ERO1A, ESAM, ETV3, FABP5, FAM167B, FBLN1, FBLN2, FBLN5, FBN1, FCER1A, FCER1G, FCGR2A, FCGR3A, FCGRT, FGF7, FGFR1, FGL2, FILIP1L, FKBP10, FKBP11, FN1, FOS, FOSB, FPR3, FRZB, FSCN1, FSTL1, FXYD3, G0S2, GADD45B, GAS6, GATA2, GEM, GGT5, GJA4, GJB2, GLUL, GNA15, GNG11, GNLY, GPNMB, GPR157, GPR183, GPR65, GPX1, GPX3, GREM1, GRN, GRSF1, GSN, GSTP1, GZMA, GZMB, GZMH, GZMK, HCST, HDC, HEG1, HES1, HIGD1B, HLA-DMB, HLA-DPA1, HLA-DQA1, HLA-DQA2, HLA-DQB1, HLA-DRB1, HLA-DRB5, HOPX, HPGD, HPGDS, HSPB1, HSPG2, HTRA1, HTRA3, HYAL2, ICOS, ID1, ID2, ID3, ID4, IDO1, IER3, IFI27, IFI30, IFITM3, IGF1, IGF2, IGFBP2, IGFBP4, IGFBP5, IGFBP6, IGFBP7, IGSF6, IL1B, IL1RN, IL2RA, IL2RB, IL32, IL33R, IL3RA, IL4I1, IL6, IL7R, INAFM1, INHBA, INSIG1, INSR, IRF2BP2, IRF4, IRF7, IRF8, ISLR, ITM2C, JCHAIN, JUP, KCNJ8, KIR2DL4, KIT, KLF5, KLRB1, KLRC1, KLRD1, KRT13, KRT14, KRT15, KRT16, KRT17, KRT18, KRT19, KRT5, KRT6A, KRT6B, KRT8, KRT86, KYNU, LAD1, LAG3, LAIR1, LAMA4, LAMP3, LAT, LCN2, LDLRAD4, LEO1, LEPROTL1, LGALS1, LGALS2, LGALS3BP, LGMN, LHFPL6, LILRA4, LILRB4, LIPA, LMNA, LOXL1, LRP1, LSP1, LST1, LTB, LTBP2, LTC4S, LUM, LY6D, LY9, LY96, LYPD3, LYZ, MAL2, MAOB, MAP1A, MAP1B, MARCKS, MARCKSL1, MCAM, MDK, MFAP2, MFAP4, MFAP5, MFGE8, MGLL, MGP, MGST1, MMP1, MMP11, MMP12, MMP14, MMP2, MMP3, MMP9, MNDA, MPEG1, MRC2, MS4A1, MS4A2, MS4A4A, MS4A6A, MS4A7, MSR1, MT1G, MT2A, MXRA5, MXRA8, MYBL2, MYH11, MYL9, MYLK, MZB1, NAAA, NAMPT, NBL1, NCCRP1, NCOR2, NDRG1, NFKBIA, NHERF2, NINJ1, NKG7, NNMT, NOPCHAP1, NOTCH3, NPC2, NPDC1, NR2F2, NR3C1, NR4A1, NR4A3, NSMCE1, NUB1, NUPR1, OLFML3, P2RY6, PCDH17, PCOLCE, PDGFRB, PDLIM1, PDLIM2, PDPN, PECAM1, PERP, PGF, PILRA, PITX1, PKIB, PKIG, PLA2G2A, PLA2G7, PLAAT4, PLAC8, PLAC9, PLAUR, PLD3, PLD4, PLEK, PLIN2, PLPP3, PLTP, PLVAP, PLXDC1, PMP22, PODXL, POLB, POSTN, PPA1, PPIC, PPIF, PPP1R14A, PPP1R14B, PPT1, PRCP, PRDX4, PRELP, PRF1, PRRX1, PRSS23, PSAP, PTCRA, PTGDS, PTGS1, PTGS2, PTK2, PTK7, PTP4A3, PTPRE, RAB13, RAB25, RAB7B, RAB9A, RAMP1, RAMP2, RAMP3, RARRES1, RARRES2, RASD1, RASSF4, RBPMS, RCN1, RCN3, RGS10, RGS13, RGS16, RGS2, RGS5, RHCG, RHEX, RHOV, RNASE1, RNASE6, RND3, RNF130, RUBCN, S100A13, S100A14, S100A16, S100A2, S100A8, S100A9, S100B, SCT, SDC1, SDC2, SEC11C, SEL1L3, SELE, SELENOM, SELENOP, SELL, SERPINA1, SERPINB1, SERPINE1, SERPINF1, SERPING1, SERPINH1, SFN, SFRP1, SFRP2, SFRP4, SH2D2A, SINHCAF, SLC11A1, SLC15A4, SLC18A2, SLC20A1, SLC2A1, SLC40A1, SLC7A11, SLC7A5, SLCO2A1, SLCO2B1, SLPI, SMOC2, SMPD3, SNCG, SNX3, SOD2, SOD3, SOX4, SPARC, SPARCL1, SPHK1, SPI1, SPIB, SPINT1, SPINT2, SPOCK2, SPON2, SPP1, SPRR1B, SPRR2A, SPRR2D, SPRR3, SPRY1, SPTBN1, SRPX, STOM, SULF1, TACSTD2, TAGLN, TBC1D4, TCEAL9, TCF4, TCL1A, TFPI, TGFB1I1, TGFBI, THBD, THBS1, THBS2, THBS4, THEMIS2, THY1, TIGIT, TIMP1, TIMP2, TIMP3, TINAGL1, TM4SF1, TMEM176A, TMEM176B, TMEM255B, TNC, TNFAIP6, TNFRSF12A, TNFRSF13C, TNFRSF18, TNFRSF4, TNFSF13B, TPM1, TPM2, TPPP3, TPSAB1, TPSB2, TRAF4, TREM1, TREM2, TRIM29, TSPAN13, TSPAN4, TWIST2, TYROBP, VCAN, VWA1, VWA5A, VWF, WDFY4, WFDC1, WNT5A, WWTR1, XBP1, XCL1, XCL2, ZC3HAV1

Column: Table_5.xlsx-OV_Signature_Matrix-NAME
Genes (418): ACTA2, ADAM28, ADAMTS4, ADCYAP1, AEBP1, AIF1, AKAP12, ALDH2, ALOX5AP, ANXA5, AP2S1, APOC1, APOD, APOE, AQP9, ARC, AREG, ARHGAP18, ARHGAP29, ARL4D, ASAH1, ASS1, ATP1B1, BAG3, BANK1, BASP1, BATF, BBC3, BCAM, BCL2A1, BGN, BID, C11orf96, C19orf33, C1QA, C1QB, C1QC, C1R, C1S, C1orf54, C3, C5AR1, C6orf132, C7, CACYBP, CALD1, CALU, CAPG, CAV1, CAVIN1, CAVIN3, CCDC80, CCL2, CCL20, CCL3, CCL3L3, CCL4, CCL4L2, CCL5, CCN1, CCN2, CCR7, CD14, CD163, CD2, CD24, CD37, CD3D, CD63, CD7, CD74, CD79A, CD79B, CD83, CD86, CD8A, CD9, CDKN1A, CDKN2A, CEBPB, CEBPD, CFD, CHCHD10, CHI3L1, CKS1B, CLDN3, CLDN4, CLDN7, CLEC11A, CLEC7A, CLMP, CLU, COL18A1, COL1A1, COL1A2, COL3A1, COL4A1, COL4A2, COL5A1, COL5A2, COL6A1, COL6A2, COL6A3, COXFA4L2, COXFA4L3, CPA3, CPE, CPVL, CRABP2, CREG1, CRIP2, CRISPLD2, CSF2RA, CST3, CSTB, CTHRC1, CTSB, CTSD, CTSH, CTSK, CTSL, CTSS, CTSW, CTSZ, CXCL1, CXCL12, CXCL14, CXCL16, CXCL2, CXCL3, CXCL5, CXCL8, CYP1B1, DAPP1, DCN, DERL3, DMKN, DPT, DSP, DUSP1, DUSP23, ECM1, EFEMP1, EFEMP2, EFNA1, EGFL6, EGR1, ELF3, EMP1, EPCAM, EREG, ETS2, FABP5, FAP, FBLN1, FCER1G, FCGR2A, FCGR3A, FCGRT, FGFR1, FKBP10, FKBP11, FN1, FNIP2, FOLR1, FOS, FOSB, FSTL1, FYTTD1, G0S2, GADD45A, GADD45B, GALC, GATA2, GEM, GLUL, GNLY, GPNMB, GPR183, GPX1, GRN, GSTO1, GZMB, H4C3, HDC, HDGF, HEBP2, HERPUD1, HES4, HIF1A, HLA-DMA, HLA-DMB, HLA-DPA1, HLA-DPB1, HLA-DQA1, HLA-DQA2, HLA-DQB1, HLA-DRA, HLA-DRB1, HLA-DRB5, HMGA1, HPGD, HPGDS, HSPB1, HTRA1, ID4, IDO1, IER3, IFI27, IFITM3, IGFBP2, IGFBP3, IGFBP4, IGFBP7, IL1B, IL1RN, IL2RA, IL32, IL33R, INHBA, IRF2BP2, IRF4, ISLR, ITGB2, JCHAIN, JUNB, KIT, KLF4, KLF9, KLK5, KLK7, KLRB1, KLRC1, KLRD1, KRT17, KRT18, KRT19, KRT7, KRT8, KRT86, LAMA4, LAPTM4B, LCN2, LGALS1, LGALS2, LGALS3BP, LGMN, LHFPL6, LMCD1, LOXL1, LSP1, LST1, LTB, LUM, LYZ, MAFB, MAL2, MAP1A, MAP1B, MARCKS, MARCKSL1, MARCO, MDK, MFAP2, MFAP4, MFGE8, MGP, MMP1, MMP11, MMP14, MMP2, MMP9, MS4A1, MS4A6A, MSLN, MT1E, MT2A, MUC1, MXRA8, MYC, MYL9, MZB1, NAMPT, NBL1, NCOR2, NDUFB9, NINJ1, NKG7, NNMT, NOPCHAP1, NPC2, NSMCE1, NUPR1, OAF, OGFRL1, PCLAF, PCOLCE, PDK4, PDLIM4, PDPN, PDZK1IP1, PHLDA1, PLAU, PLAUR, PLD3, PLD4, PLEK, PLIN2, PLK2, PLTP, PMP22, POSTN, PPA1, PPIC, PPP1R14B, PRDX4, PRDX5, PRRX1, PRSS23, PSAP, PTCRA, PTGDS, PTGS2, PTMS, RAMP1, RARRES1, RARRES2, RCN1, RCN3, RGS1, RGS3, RGS5, RHOB, RNASE1, RND3, RSAD2, S100A13, S100A16, S100A2, S100A4, S100A8, S100A9, SAT1, SDC2, SDS, SELENOM, SELENOP, SERPINB1, SERPINB2, SERPINB9, SERPINE1, SERPINF1, SERPING1, SERPINH1, SFRP2, SFRP4, SGK1, SLC15A4, SLC7A11, SLPI, SNAI2, SNX10, SOCS3, SOD2, SOD3, SOX4, SPARC, SPARCL1, SPHK1, SPI1, SPINT2, SPON2, SPP1, SSR4, STMN1, SYNGR2, TACSTD2, TAGLN, TBX3, TCEAL9, TCF4, TENT5A, TGFBI, THBS1, THBS2, THY1, TIGIT, TIMP1, TIMP2, TIMP3, TK1, TM4SF1, TMEM176B, TNFAIP2, TNFAIP6, TNFRSF12A, TNFRSF13C, TNFRSF18, TNFSF13B, TPM1, TPM2, TPM4, TPSAB1, TPSB2, TREM1, TREM2, TSC22D1, TSPAN13, TUBA1B, TUBB, TWIST2, TXN, TYROBP, VCAN, VMO1, VSIG4, WFDC2, YBX3

Column: Table_5.xlsx-NPC_Signature_Matrix-NAME
Genes (638): A2M, ABCA8, ABI3, ABI3BP, ACKR1, ACP5, ACSL4, ACTA2, ADAM15, ADAMDEC1, ADCY4, ADGRL4, ADH1B, ADIRF, AEBP1, AIF1, AKAP12, ALDH1A1, ALDH2, ALOX5AP, ANGPT2, ANTXR1, ANXA1, ANXA2, ANXA5, APOBEC3A, APOC1, APOD, APOE, APP, AQP1, AREG, ARHGAP29, ASAH1, ASPN, ATOX1, ATP1B1, ATP5F1B, AXL, BANK1, BASP1, BCAM, BCL11A, BCL2A1, BEX3, BGN, BID, BIRC3, C12orf75, C1QA, C1QB, C1QC, C1R, C1S, C1orf162, C1orf54, C3, C7, CA2, CALCRL, CALD1, CALHM6, CALU, CAPG, CAV1, CAV2, CAVIN1, CAVIN3, CCDC102B, CCDC50, CCDC80, CCL14, CCL18, CCL19, CCL2, CCL20, CCL22, CCL3, CCL3L1, CCL4, CCL5, CCND1, CCR7, CD14, CD151, CD19, CD1A, CD1E, CD2, CD34, CD37, CD3D, CD40, CD59, CD63, CD68, CD7, CD79A, CD79B, CD81, CD83, CD86, CD8A, CD8B, CD9, CDH11, CDH6, CDKN1A, CFD, CFH, CFLAR, CHN1, CHRDL1, CLDN4, CLDN5, CLEC10A, CLEC11A, CLEC14A, CLEC4A, CLEC4C, CLEC7A, CLEC9A, CLIC2, CLIC3, CLU, CNN3, CNRIP1, COL12A1, COL14A1, COL15A1, COL18A1, COL1A1, COL1A2, COL3A1, COL4A1, COL4A2, COL5A1, COL5A2, COL6A1, COL6A2, COL6A3, COTL1, COX4I2, COX7A1, COXFA4L2, COXFA4L3, CPA3, CPE, CPNE3, CPQ, CPVL, CREG1, CRIP2, CRISPLD2, CSF1R, CSF2RA, CSRP2, CST3, CST7, CSTA, CTHRC1, CTSB, CTSC, CTSD, CTSF, CTSH, CTSK, CTSL, CTSS, CTSW, CTSZ, CXCL10, CXCL12, CXCL14, CXCL8, CXCL9, CYB561A3, CYBB, CYBRD1, CYRIA, CYYR1, DAB2, DAPP1, DBNDD2, DCN, DERL3, DIO2, DNASE1L3, DPT, DSP, DST, DSTN, EBF1, EBI3, ECSCR, EFEMP1, EFEMP2, EFHD2, EGFL6, EGFL7, EGR1, EHD2, EID1, ELF3, EMCN, EMILIN1, EMP1, ENG, EPAS1, EPHX1, EPS8, ESAM, ETS2, F10, FAP, FBLN1, FBLN2, FBLN5, FBN1, FCER1A, FCER1G, FCGBP, FCGR2A, FCGR3A, FCGRT, FCN1, FGF7, FGFR1, FGL2, FHL1, FILIP1L, FKBP10, FKBP11, FKBP1A, FN1, FOS, FOXP1, FPR1, FRZB, FSCN1, FSTL1, FXYD1, FXYD3, G0S2, GATA2, GBP1, GDI2, GGT5, GJA4, GLUL, GNG11, GNLY, GPC3, GPNMB, GPR157, GPR183, GPX3, GRN, GRSF1, GSN, GSTP1, GUCY1A1, GZMA, GZMB, GZMH, GZMK, HCK, HCST, HDC, HERPUD1, HIGD1A, HIGD1B, HLA-DMA, HLA-DMB, HLA-DPA1, HLA-DPB1, HLA-DQA1, HLA-DQB1, HLA-DQB2, HLA-DRA, HLA-DRB1, HLA-DRB5, HOPX, HPGD, HPGDS, HSP90B1, HSPB1, HSPD1, HSPG2, HTRA1, HYAL2, ID1, ID2, ID3, IDH3A, IDO1, IFI27, IFI30, IFITM3, IGF1, IGFBP4, IGFBP5, IGFBP6, IGFBP7, IGSF6, IL18, IL1B, IL1RN, IL22RA2, IL2RA, IL32, IL33R, IL3RA, IL4I1, IL7R, IRF7, IRF8, ISLR, ITGA1, ITGB1, ITGB2, ITM2C, JAM2, JAML, JCHAIN, KCNK6, KCNMB1, KIF2A, KIT, KLRB1, KLRC1, KLRD1, KLRF1, KRT13, KRT15, KRT17, KRT18, KRT19, KRT5, KRT8, LAD1, LAG3, LAMA4, LAMP3, LAP3, LAPTM4A, LCP1, LDLRAD4, LGALS1, LGALS2, LGALS3, LGALS3BP, LGMN, LHFPL6, LILRA4, LILRB4, LITAF, LMNA, LMO4, LRP1, LRRC26, LSP1, LST1, LTBP4, LTC4S, LUM, LY75, LY96, LYZ, MACROH2A1, MAFB, MAOB, MAP1A, MAP1B, MAP3K20, MARCKS, MARCKSL1, MCAM, MDK, MEF2C, MFAP2, MFAP4, MFAP5, MFGE8, MGLL, MGP, MGST1, MGST3, MMP11, MMP14, MMP2, MMP9, MMRN2, MNDA, MPEG1, MS4A1, MS4A2, MS4A4A, MS4A6A, MS4A7, MUSTN1, MXRA8, MYH11, MYL9, MYLK, MYO1B, MZB1, NAAA, NABP1, NAMPT, NBL1, NDN, NDRG2, NENF, NFIA, NFIB, NHERF2, NKG7, NME1, NME2, NNMT, NOTCH3, NOVA1, NPC2, NPDC1, NR2F1, NR2F2, NREP, NRP2, NUB1, NUPR1, OAZ2, OGN, OLFML2B, OLFML3, OMD, PAK1, PAM, PCOLCE, PDGFRB, PDGFRL, PDLIM1, PECAM1, PERP, PGF, PHLDA1, PI16, PKIB, PLA2G2A, PLA2G7, PLAC8, PLAC9, PLAGL1, PLAUR, PLD3, PLD4, PLEK, PLPP3, PLTP, PLVAP, PLXDC1, PMAIP1, PMP22, PODN, POSTN, PPA1, PPIC, PPP1R14A, PPP1R14B, PPT1, PRCP, PRDX2, PRDX4, PRELP, PRF1, PRNP, PRR4, PRRX1, PRSS23, PSAP, PTCRA, PTGDS, PTN, PTP4A3, PTPN1, PTPRE, PYCARD, RAB13, RAB31, RAB32, RAB9A, RAMP2, RAMP3, RARRES2, RASSF4, RCN3, RDX, RGCC, RGS10, RGS13, RGS2, RGS5, RHEX, RNASE1, RNASE4, RNASE6, RNASET2, RNF130, RRBP1, S100A10, S100A11, S100A13, S100A14, S100A16, S100A2, S100A4, S100A6, S100A8, S100A9, S100B, SAMHD1, SAMSN1, SAT1, SCT, SDC2, SDCBP, SEC61B, SELENOM, SELENOP, SELENOS, SEPTIN4, SERPINA1, SERPINB1, SERPINB6, SERPINB9, SERPINF1, SERPING1, SERPINH1, SFN, SFRP2, SGCE, SGK1, SHTN1, SLC18A2, SLC31A2, SLC40A1, SLPI, SMCO4, SMIM14, SMOC2, SMPD3, SNAI2, SNCG, SNX3, SOD2, SOD3, SOX18, SOX4, SPARC, SPARCL1, SPI1, SPIB, SPINT2, SPON2, SPP1, SPTBN1, SRGN, SRPX, SSPN, SSR4, SULF1, SYNGR2, TACSTD2, TAGLN, TBC1D4, TCEAL9, TCF4, TCIM, TCL1A, TFPI, TGFB1I1, TGFB3, TGFBI, TGFBR2, THY1, TIGIT, TIMP1, TIMP2, TIMP3, TINAGL1, TM4SF1, TMEM176A, TMEM176B, TNFAIP2, TNFAIP6, TNFRSF13C, TNFRSF18, TNFRSF4, TNFSF13B, TPI1, TPM1, TPM2, TPM4, TPPP3, TPSAB1, TPSB2, TRAF1, TRAF4, TSC22D1, TSPAN13, TSPAN4, TSPAN7, TSPAN8, TUBA1A, TUBB6, TXN, TYMP, TYROBP, UACA, UCP2, UGCG, VAMP5, VAMP8, VASP, VCAN, VIM, VIT, VPREB3, VWA1, VWA5A, VWF, WDFY4, XBP1, XCL1, XCL2, YBX3, YWHAH, ZFP36

Column: Table_5.xlsx-CC_Signature_Matrix-NAME
Genes (800): A2M, ABCA1, ABCA8, ABI3BP, ACKR1, ACP5, ACSL4, ACTA2, ACVRL1, ADAMTS1, ADCY4, ADGRL4, ADIRF, AEBP1, AGR2, AIF1, ALCAM, ALDH1A1, ALDH1A3, ALDH2, ALOX5, ANTXR1, ANXA1, ANXA2, ANXA5, AOPEP, AP1S2, APCDD1, APLP2, APOC1, APOD, APOE, APP, AQP1, AQP3, AQP9, AR, ARHGAP18, ARHGAP29, ARHGAP42, ARHGEF6, ARID5B, ASPM, ASPN, ASS1, ATF5, ATOX1, ATP1B1, BASP1, BATF, BATF3, BCAM, BCL11A, BCL2A1, BEX3, BGN, BICC1, BIRC3, BIRC5, BLVRB, BMP2K, BMPR2, BST2, BTK, C11orf96, C19orf33, C1QA, C1QB, C1QC, C1R, C1S, C1orf162, C1orf54, C3, C5AR1, C6orf132, CADM1, CALB2, CALCRL, CALD1, CALML3, CALML5, CALU, CAMK2N1, CAPG, CAV1, CAVIN1, CAVIN3, CCDC102B, CCDC3, CCDC50, CCDC80, CCDC88A, CCL11, CCL18, CCL19, CCL2, CCL3, CCL4, CCL5, CCN1, CCN2, CCND1, CCR7, CD14, CD163, CD2, CD24, CD247, CD27, CD34, CD3D, CD3G, CD40, CD59, CD63, CD68, CD69, CD7, CD74, CD79A, CD80, CD81, CD83, CD86, CD8A, CD8B, CD9, CD93, CDC42EP5, CDH1, CDH11, CDH5, CDH6, CDK1, CDKN1A, CDKN2A, CDKN2B, CEACAM5, CEACAM6, CEBPB, CENPE, CENPF, CFD, CFH, CHN1, CLDN1, CLDN4, CLDN5, CLDN7, CLEC11A, CLEC14A, CLEC9A, CLMP, CLU, CMTM2, CNN3, COL12A1, COL14A1, COL15A1, COL18A1, COL1A1, COL1A2, COL3A1, COL4A1, COL4A2, COL5A1, COL5A2, COL6A1, COL6A2, COL6A3, COX4I2, COX7A1, COXFA4L2, COXFA4L3, CPA3, CPE, CPNE3, CPVL, CRABP2, CREG1, CRIP2, CRISPLD2, CSF1R, CSF2RA, CSF2RB, CSF3R, CST3, CST7, CSTA, CSTB, CTHRC1, CTLA4, CTSB, CTSD, CTSG, CTSH, CTSK, CTSL, CTSS, CTSW, CTSZ, CXCL10, CXCL11, CXCL12, CXCL14, CXCL17, CXCL2, CXCL8, CXCL9, CXCR2, CYB561A3, CYBB, CYP7B1, CYYR1, DAB2, DAPP1, DCN, DDR2, DENND2C, DERL3, DIO2, DIPK2B, DLC1, DNASE1L3, DPYSL2, DSP, DST, DSTN, DUSP4, DUSP6, EBF1, ECM1, ECSCR, EFEMP2, EGFL6, EGFL7, EGR1, EHF, EID1, ELF3, ELK3, EMCN, EMILIN1, EMP1, EMP2, ENG, ENTPD1, EPAS1, EPB41L2, EPS8, EPS8L1, EREG, ERO1A, ESAM, ESR1, ETS2, EVA1B, F2R, F3, FAM110D, FAM114A1, FAM162B, FAM167B, FARP1, FAT1, FBLIM1, FBLN1, FBLN2, FBN1, FBP1, FCER1G, FCGR2A, FCGR3A, FCGR3B, FCGRT, FCN1, FERMT2, FFAR2, FGF7, FGFR1, FGL2, FILIP1L, FJX1, FKBP11, FKBP1A, FLT1, FN1, FOXP1, FOXP3, FPR1, FPR3, FRMD6, FRZB, FSCN1, FSTL1, FXYD3, G0S2, GADD45B, GASK1B, GATA2, GCA, GCSAML, GEM, GGT5, GJA1, GJC1, GLUL, GM2A, GNG11, GNLY, GPNMB, GPR137B, GPR157, GPR183, GPRC5A, GPX4, GRAP2, GRN, GRSF1, GSN, GSTP1, GUCY1A1, GUCY1A2, GUCY1B1, GZMA, GZMB, GZMH, GZMK, H1-3, H1-5, H2AC14, H2AC17, H2AJ, H3C2, H4C3, HCAR2, HCAR3, HCST, HDC, HEBP2, HEG1, HES1, HES4, HIGD1B, HLA-DMA, HLA-DMB, HLA-DPA1, HLA-DPB1, HLA-DQA1, HLA-DQA2, HLA-DQB1, HLA-DRA, HLA-DRB1, HMGB2, HMGN2, HOPX, HPGD, HPGDS, HSPB1, HSPG2, HTRA1, HYAL2, ICOS, ID1, ID2, ID3, ID4, IDO1, IER3, IFI27, IFITM2, IFITM3, IFNG, IGF1, IGFBP2, IGFBP3, IGFBP4, IGFBP5, IGFBP6, IGFBP7, IGSF6, IL12B, IL1B, IL1R1, IL2RA, IL2RB, IL32, IL33R, IL4I1, IL7R, INSR, IRF7, IRF8, ISLR, ITGA2, ITGA6, ITGA8, ITGB1, ITGB2, ITGB8, ITM2C, JAG1, JAM2, JCHAIN, JUP, KCNE4, KCTD12, KDR, KIF2A, KIT, KLF5, KLRB1, KLRC1, KLRD1, KRT13, KRT15, KRT16, KRT17, KRT18, KRT19, KRT5, KRT6A, KRT8, LAD1, LAMA4, LAMC1, LAMP3, LAP3, LAPTM4A, LBH, LCN2, LGALS1, LGALS2, LGALS3, LGALS3BP, LGI4, LGMN, LHFPL6, LIFR, LILRB2, LILRB3, LILRB4, LIPA, LITAF, LMCD1, LMNA, LMO2, LMO4, LMO7, LPAR6, LRP1, LRRK2, LST1, LTB, LTBP2, LTC4S, LUM, LXN, LY6D, LYN, LYPD3, LYZ, MAF, MAFB, MAL2, MALL, MAOB, MAP1B, MARCKS, MARCKSL1, MARCO, MATK, MBOAT7, MCAM, MDK, MEF2C, MFAP2, MFAP4, MFGE8, MGLL, MGP, MGST3, MKI67, MMP11, MMP2, MNDA, MPEG1, MPRIP, MPZL2, MRC1, MREG, MS4A1, MS4A2, MS4A6A, MS4A7, MSR1, MT2A, MUC1, MUC20, MUC4, MXD1, MXRA5, MXRA8, MYH11, MYH14, MYL9, MYLK, MYO1B, MYO6, MZB1, NAAA, NABP1, NAMPT, NAP1L1, NBL1, NCCRP1, NCF1, NCF2, NCOR2, NDN, NECTIN4, NFIB, NFIC, NFKB1, NHERF2, NIBAN2, NKG7, NNMT, NOSTRIN, NOTCH3, NOVA1, NPC2, NPDC1, NR2F1, NR2F2, NR4A1, NRP1, NSMCE1, NUB1, NUPR1, OLR1, OSM, PALLD, PALM2AKAP2, PALMD, PAM, PAMR1, PAWR, PBX1, PCDH17, PCLAF, PCOLCE, PDE1A, PDGFA, PDGFRA, PDGFRB, PDLIM1, PDZK1IP1, PEBP1, PECAM1, PERP, PGR, PGRMC1, PHACTR1, PHLDA2, PITX1, PKIG, PLAC8, PLAC9, PLAUR, PLD3, PLD4, PLEK, PLEKHO1, PLPP3, PLTP, PLVAP, PLXDC2, PMEPA1, PMP22, PODXL, POSTN, PPA1, PPDPF, PPFIBP1, PPIC, PPL, PPP1R12A, PPP1R14A, PPT1, PRCP, PRDX1, PRF1, PROK2, PRRX1, PRRX2, PRSS22, PRSS23, PRSS27, PRSS8, PSAP, PTCH1, PTGDS, PTGS1, PTGS2, PTK2, PTMS, PTN, PTPRB, PTPRE, RAB13, RAB25, RAB31, RAB32, RAB34, RAB7B, RAB8B, RAMP2, RAMP3, RARRES2, RASL11A, RASSF4, RCN3, RDX, REL, RGCC, RGS1, RGS10, RGS13, RGS2, RGS5, RHEX, RHOBTB3, RIN2, RNASE1, RND3, RNF149, RNF152, RRAD, RRAS, RRBP1, RRM2, RTKN2, RUFY3, RUNX1T1, S100A10, S100A12, S100A13, S100A14, S100A16, S100A2, S100A8, S100A9, S100B, SAMSN1, SCARB2, SDC1, SDC3, SEC11C, SELENOM, SELENOP, SERPINA1, SERPINB1, SERPINB13, SERPINB3, SERPINB4, SERPINB6, SERPINB9, SERPINF1, SERPING1, SERPINH1, SFN, SFRP1, SFRP2, SFRP4, SGK1, SHTN1, SIGLEC6, SINHCAF, SLAMF7, SLAMF8, SLC11A1, SLC18A2, SLC25A37, SLC45A3, SLCO2A1, SLCO2B1, SLPI, SMCO4, SMIM22, SMOC2, SNX3, SOD2, SOD3, SORL1, SOX18, SOX4, SPARC, SPARCL1, SPI1, SPIB, SPINK5, SPINT1, SPINT2, SPOCK2, SPON2, SPP1, SPRR1B, SPRR2A, SPRR2D, SPRR3, SPTBN1, SSPN, SSR4, STEAP4, STMN1, STOM, SULF1, SVIL, SYNGR2, SYNPO2, TACSTD2, TAGLN, TBC1D4, TBX3, TCEAL4, TCEAL9, TCF4, TCIM, TCL1A, TENT5A, TFPI, TGFBI, TGM2, THBS2, THY1, TIGIT, TIMP1, TIMP2, TIMP3, TINAGL1, TJP1, TKT, TM4SF1, TM4SF18, TMEM154, TMEM176A, TMEM176B, TMEM233, TNC, TNFAIP2, TNFAIP6, TNFRSF18, TNFRSF4, TNFSF10, TOP2A, TPBG, TPM1, TPM2, TPM4, TPSAB1, TPSB2, TPSD1, TPX2, TREM1, TREM2, TRIM29, TSC22D1, TUBA1B, TUBA1C, TUBB, TWIST2, TXN, TYMP, TYMS, TYROBP, UACA, UBD, UCP2, UVRAG, VCAM1, VCAN, VCL, VWA1, VWA5A, VWF, WARS1, WDFY4, WFDC1, WFDC2, WWTR1, XBP1, XCL1, XCL2, YBX3, YWHAH, ZBTB20, ZEB1, ZEB2
